Gene lists read by software from the paper's tables and supplementary files (Rummagene). Names were converted to human gene symbols, whatever the organism studied; row order is not kept.

Genes (5): BIRC5 CCNB1 KIF11 KIF20A KIF4A
Column: biology-09-00201.nxml--Gene
Caption: in the high and low expression cohorts of each hub gene is shown in **Table 1**  Median survival time in different expression cohorts with respect to each hub geneBIRC5CCNB1KIF4AKIF11KIF20A

Paper: PMC7465122
